Source: Rummagene, which extracts columns of genes from supplementary tables. Genes are given as human symbols even where the study used another organism, and not in the table's order.

Genes (478): AAK1 ABCD1 ADAMTS14 ADAMTSL4 ADM AFG2A AGAP1 AGO4 AK1 AKAP11 AKR1C1 AKR1C2 ALAS2 AMHR2 ANKRD10 ANKRD45 ANP32B ANTXR2 ANXA1 APIP APLP2 ARFGEF1 ARID5B ARL4A ARL4C ASAH1 ASB1 ASH2L ATF5 ATF7IP ATF7IP2 ATG2A ATP11B ATP1B3 AVP BATF2 BBC3 BBS12 BEX4 BHLHE40 BLVRA BMP2K BORCS5 BPGM BSG BST2 BTG1 BTG2 C11orf71 C12orf76 C1GALT1 CA1 CA8 CAB39 CAT CCAR2 CCDC22 CCDC74A CCDC88B CCND1 CCND2 CD2AP CD46 CD47 CD52 CD58 CD69 CD83 CD9 CDC42EP1 CDC42EP3 CDK6 CDKN2C CEP162 CERS2 CHD4 CHPF CHRNA10 CHST12 CHST2 CITED2 CLEC11A CLNS1A CLTCL1 CMBL CNKSR3 CNPY2 CNRIP1 COA1 COL15A1 COL18A1 CPEB4 CPPED1 CREBRF CSTB CTSB CTSC CTSL CXCL2 CXCL3 CYB5R4 CYBRD1 CYSTM1 CYTH1 DAPK1 DAZAP1 DBN1 DECR1 DENND5B DGCR2 DHRS13 DIPK1C DLL3 DMBX1 DMKN DNAJB1 DRAM1 DRAP1 DUSP1 DUSP23 EBP ECI2 EED EEIG2 EGFL7 EGR1 EIF5 ELF3 ELK1 ELOVL6 EMID1 EMX1 EN1 ENC1 ENDOD1 EP300 EPB41 EPHB6 EPHX2 EREG ERMP1 ETFA EXO1 FAM110A FAM20B FAM89A FBXO43 FCGR2A FDXR FEM1B FEZ1 FGF2 FGFR3 FKBPL FLOT2 FMNL2 FOSL1 FSCN1 FTH1 FTL FXN GADD45A GALM GATA1 GATA2 GCAT GFI1B GIGYF1 GIPC1 GLRX5 GLUL GMPR GNPDA1 GOLGA4 GOLIM4 GPAT3 GPR68 GYPC H1-2 H1-3 H1-4 H1-5 H2AC6 H2BC11 H2BC12 H2BC5 H4C3 H4C8 HAPLN3 HBB HBZ HDDC2 HEMGN HHEX HIBCH HMGCS1 HNRNPAB HNRNPLL HPCAL1 HSPB1 HTR1F ICAM2 ICAM3 ICAM5 ID1 ID2 IER3 IER5 IFITM1 IGFBP4 IGSF3 IL6 IMPA2 INAFM1 INSIG1 INTS8 IQGAP2 IRAK1 ISYNA1 ITPRIP JSRP1 JUND JUP KAT2B KCNN1 KCNN4 KEL KIF2A KIT KLF6 KLRF1 KRCC1 KRT19 LAPTM5 LARP1 LBR LCOR LETM1 LETMD1 LGALS1 LGALS3 LIMK2 LIN28A LMO2 LPCAT1 LRRC59 LSM3 LYN LYSMD2 MAGEB2 MAGI3 MANEAL MANSC1 MAP1LC3B MAP3K3 MATN1 MBD3 MBOAT2 MDK MED13L METTL25B MEX3B MFGE8 MGARP MGAT3 MIIP MINPP1 MITF MKNK2 MOCS2 MPC2 MPST MRAP2 MRPL16 MRPL47 MRPL48 MRPL49 MRPS10 MSL2 MYEOV MYL4 MYLIP NABP1 NADK NAIF1 NAT10 NAV1 NCOA1 NDUFB4 NEDD4L NEK9 NENF NET1 NFKBIA NLK NMU NPW NR2F2 NRIP1 NT5C2 NUP58 OR2AT4 OR2B6 P2RY1 P4HB PARD6B PCTP PDCD4 PDCL2 PDLIM1 PDZD8 PFKFB4 PFKL PGAP3 PGLYRP4 PHB1 PHF19 PHLDB1 PICALM PIK3CB PIM1 PKM PLAAT3 PLIN2 PLIN3 PLP2 PNRC1 PPP1R14C PPP1R35 PPP1R9B PPTC7 PRELID2 PRKAA1 PRKAR2B PRKCA PRKCB PRNP PRSS23 PSAP PTBP1 PTGER3 PTGES2 PTPRC PYCR2 RAB31 RAC3 RAD54L RALB RBCK1 RELN REPS2 RHAG RNASE1 RNASET2 RNF182 RNF213 RNF24 RPS6KC1 RTN4 RYBP S100A11 S100A6 SACK1A SAMSN1 SARS1 SARS2 SAT1 SAT2 SCARB1 SCG3 SEMA7A SENP7 SERPINH1 SIAH2 SKA1 SLC10A4 SLC13A3 SLC25A37 SLC25A39 SLC26A11 SLC29A1 SLC2A3 SLC39A3 SLC4A1 SLC6A6 SLC6A8 SLC7A5 SMARCD2 SMIM10 SNX18 SOCS3 SOS1 SP6 SPCS3 SPTA1 SRD5A3 SRSF7 SSBP2 SSBP4 ST3GAL5 ST6GAL1 ST7 STAR STAT5B STC2 STEAP1B SYNGR1 SYNJ2 SYT10 TAC3 TBC1D17 TCEAL8 TEX15 TFRC TGFBR1 TGIF1 THADA THEMIS2 TKT TLCD4 TMA16 TMEM106A TMEM141 TMEM183A TMEM98 TMOD2 TMSB10 TMSB4X TNIK TPD52L1 TPST2 TRANK1 TRIB2 TRIM24 TRIM27 TRIM38 TRIM58 TRMT1 TRPV2 TSKU TSPAN5 TST TTF2 TUBA1A TUBB2A TUBB4A UBC UBE2D2 UBE2F UBE2S USP6NL UXT VCL VEPH1 VGF VPS16 VPS45 WDR18 WIPF3 WNK1 WRNIP1 XPC XPR1 YPEL3 ZC3H8 ZDHHC19 ZEB2 ZFP36L2 ZKSCAN8 ZMYND8 ZNF121 ZNF165 ZNF273 ZNF431 ZNF518B ZNF582 ZNF672 ZNF700
Column: mmc3.xlsx-Table_S4_-_GLiMMIRS-base_high-c-gene_list

Genes (113): AKAP11 AKR1C1 ANTXR2 ANXA1 ASB1 ATF7IP2 ATG2A ATP11B ATP1B3 BEX4 BMP2K BTG1 C12orf76 C1GALT1 CA8 CAT CD58 CDC42EP3 CITED2 CPEB4 CTSB CTSC CXCL2 CXCL3 DBN1 DECR1 DRAM1 EBP ECI2 ELF3 EPB41 EPHB6 FAM89A FEZ1 GALM GATA2 GFI1B GLRX5 GLUL GMPR GPR68 GYPC H1-2 H1-3 H1-4 H2BC11 H2BC12 H2BC5 H4C8 HBZ HDDC2 HHEX HTR1F ICAM2 ID1 ID2 IL6 JUND KCNN4 KIT KLF6 KRT19 LGALS1 LIN28A LMO2 MAGEB2 MDK MFGE8 MKNK2 MOCS2 MPST MRPS10 MYEOV NET1 NMU OR2B6 PDZD8 PICALM PIM1 PKM PLP2 PRKAR2B PRKCB RAB31 RNF182 RNF213 SAMSN1 SCG3 SERPINH1 SIAH2 SLC25A39 SLC2A3 SLC6A6 SOCS3 SP6 SPTA1 SRSF7 SSBP2 TCEAL8 TFRC TLCD4 TMEM98 TMSB10 TMSB4X TSKU TSPAN5 TUBB2A UBE2F VCL ZFP36L2 ZKSCAN8 ZMYND8 ZNF672
Column: mmc5.xlsx-Table_S6_-_GLiMMIRS-int_high-co-gene_list

Genes (31): ABT1 ARHGAP45 BABAM2 BAK1 BRPF3 BTN2A2 CD44 CDC42EP2 DCAF11 DENND4B EXOC8 GADD45A GADD45B IZUMO4 JUNB LGALS12 LRRC4B NPDC1 PEX19 PRSS57 RELA SCAND3 SEMA6B SNX27 SOCS3 TAFAZZIN TIMM13 TMEM217 TRIM2 ZFPM1 ZNF165
Column: mmc7.xlsx-Table_S8_-_Summary_of_Cooks_dis-gene_list

Genes (530): ABCA7 ABCF1 ABHD5 ABHD8 ABT1 ACAA2 ACTB ACTG1 ADARB1 ADGRE2 ADISSP AFMID AGAP1 AGFG1 AGPAT3 AHCYL1 AKAP1 AKR1E2 ALG14 ANAPC16 ANAPC2 ANKRD10 ANO8 ANO9 ANXA2R AP1S1 AP3D1 APRT ARHGAP4 ARID3A ARL16 ARL5A ARL8A ARV1 ASB1 ASCC1 ATP11B ATP2A3 ATP6V1D ATP6V1G1 ATP8B3 B2M B4GALT5 BAG4 BBC3 BCL10 BHLHE40 BICD1 BIRC2 BIRC5 BLVRA BMP2K BRI3BP BRME1 BRPF3 BTBD2 BTN2A1 BTN2A2 BTN3A1 BTN3A2 C1GALT1 C1orf52 C1orf56 C2 C5orf15 C8orf76 CAB39 CAMK2G CAPZA2 CAT CC2D1A CCDC167 CCDC174 CCDC9 CCM2 CD46 CD47 CD53 CD70 CD84 CDC25B CDC42 CDC42BPB CDC42SE1 CDC5L CDC7 CDC73 CDCA5 CDCP1 CENPB CENPV CHCHD4 CHLSN CHMP1B CHRAC1 CHST2 CITED2 CKAP2L CLCN6 CLEC11A CLIC1 CMBL CMTR1 CNBP COASY COMMD7 COPG1 COX7C CPEB4 CRYBB1 CSTB CTR9 CTU2 CUX1 CXCL8 CXXC5 DCAF4 DDA1 DDIT4 DELE1 DGKQ DHDDS DHRS13 DNAJB1 DNAJC1 DNMT3B DPM2 DPP7 DRAP1 EBPL EDEM3 EEF2 EEF2K EFHC1 EFTUD2 EGR1 EHBP1L1 EIF2S1 EIF4EBP1 EIF4H EIF5 ELK1 ELP6 EMID1 ENDOD1 EPB41 EPM2AIP1 ERAL1 ERV3-1 EWSR1 EXOSC7 FAM89A FBRS FCGR2A FIBP FLOT2 FNDC3B FOS FOSL1 FOSL2 FOXK1 FOXL2 FRMD8 FSCN1 FUBP3 GABPB2 GADD45A GALNS GAR1 GATA1 GATA2 GDF15 GFER GGCX GIPC1 GLRX2 GLRX5 GLUL GNA11 GNL1 GORASP1 GPATCH4 GPCPD1 GRPEL1 GSTM3 GTF3C5 GTPBP3 H1-3 H1-5 H2AC11 H2AC13 H2BC11 H2BC12 H2BC13 H4C11 H4C8 HAPSTR1 HCFC1 HDAC6 HDGF HEMGN HERC1 HEXD HGS HLA-E HM13 HMCES HMGA1 HMGN2 HMGN4 HNRNPAB HOXB2 HSPA1A HSPA1B HSPB1 HSPG2 ICE1 ID1 IDH3G IDUA IER5 INSIG1 INTS1 IPO7 IQGAP3 IRAK1 ISG20L2 ISOC2 ISY1 JAK2 JOSD2 JUND KCTD17 KDM7A KIAA0232 KIAA2013 KIF5B KISS1R KLF11 KLF6 KRT18 KRT19 LAPTM5 LBH LDLR LIN28A LNPK LSM1 LSM10 LSM2 LSM4 LYN MADCAM1 MAN1B1 MAP2K2 MAP3K8 MAPK14 MARCHF6 MARK3 MAT2A MAVS MAX MCM3 MED18 METTL25B MFGE8 MFN2 MGAT3 MGME1 MICALL2 MINDY1 MKNK2 MLH1 MLX MPPE1 MPST MRFAP1L1 MRGBP MRI1 MRPL12 MRPL14 MRPL24 MRPS10 MSH5 MSRB1 MTCH1 MXD1 MYG1 MYLIP N4BP3 NAA10 NABP1 NAGLU NAIF1 NAMPT NAXE NCAPG2 NDOR1 NDUFAF8 NDUFB10 NDUFB7 NDUFV2 NEK2 NEMP1 NET1 NEU1 NHERF2 NHP2 NMT1 NMU OGFOD3 OGFR OXLD1 P2RX1 PAQR8 PARD6B PCBP2 PCNP PCSK1N PDXK PDZD8 PET100 PGBD1 PGBD2 PGGHG PGPEP1 PHACTR4 PHF12 PIAS4 PICALM PIM1 PKP3 PLA2G12A PLEKHH3 PLOD1 PMAIP1 PNPO POLB POLR1H PPARGC1B PRF1 PRKAR2B PRKCB PROSER2 PRPS1 PRR13 PRR14 PRR3 PRUNE1 PSMC3IP PTP4A2 PTPN1 PTPN7 PUM1 PYCR2 R3HDM4 RAB3A RAB3IL1 RALBP1 REEP2 RESF1 RFC2 RHBDD2 RHBDD3 RIC8A RIPK1 RMND5B RNF114 RNF181 RNF8 RO60 RPL24 RPS19BP1 RPS2 RPS6KA1 RREB1 RRP1 SACK1A SAMD4B SAPCD2 SART1 SCYL1 SDE2 SEC14L1 SERBP1 SERPINB1 SERPINH1 SESN2 SETDB1 SHLD1 SIAH2 SIRT3 SLC16A1 SLC18B1 SLC20A1 SLC25A10 SLC25A25 SLC25A39 SLC2A1 SLC38A10 SLX9 SMG9 SMIM29 SNAI1 SNX5 SOCS1 SP1 SPC24 SPCS2 SPG11 SRCAP SSNA1 ST6GAL1 ST6GALNAC1 ST6GALNAC4 ST7 STK11IP STT3A STXBP2 SUCLG1 SUSD1 SYDE2 SYNGR1 SYNGR2 TAB1 TARBP1 TBC1D22B TBC1D31 TBL3 TCF3 TCFL5 TECR TEPSIN TFAP4 TFRC TGFBR1 THEM6 TIMM13 TIMP1 TK1 TLCD4 TLE5 TMEM120B TMEM131L TMEM164 TMEM187 TMEM203 TMEM248 TMEM259 TMEM268 TMEM41B TMEM43 TMEM63B TMSB4X TNFAIP3 TOP1 TPGS1 TRAPPC9 TRIM27 TRIM41 TRIM52 TRIM56 TRIM69 TRIM7 TRMO TRMT10C TRMT11 TRNP1 TRPV2 TST TTC13 TTC21A TUBAL3 TUBB2A TUBB2B TUBG1 TWSG1 UBB UBC UBE2S UBTF UBXN10 UCHL5 UQCR11 USP36 UXT VAMP8 VAPA VARS1 VCL VDAC1 VDAC3 VPS51 WDR1 WDR18 XAB2 XPC XRRA1 YPEL5 YWHAE YWHAG ZBTB11 ZBTB21 ZBTB39 ZC3H6 ZC3H8 ZDHHC3 ZFAND2A ZFP36L2 ZFPL1 ZKSCAN4 ZKSCAN8 ZMYND8 ZNF143 ZNF169 ZNF200 ZNF205 ZNF213 ZNF283 ZNF30 ZNF598 ZNF672 ZNF688 ZNF689 ZNF764 ZNF785 ZNRD2 ZSCAN12 ZSCAN9 ZSWIM4
Column: mmc10.xlsx-Table_S11_-_enformer_predicted-gene

Paper: PMC11605691
